Gene lists read by software from the paper's tables and supplementary files (Rummagene). Names were converted to human gene symbols, whatever the organism studied; row order is not kept.

Genes (15): NEIL3 ANPEP DGKZ TCIRG1 PHC3 RPL32 PLP2 TOP2B HBB RPL9 PRKACA EGR1 NDUFA1 FMNL1 LAMP2
Column: genes-15-00019.nxml-Table_2-Gene_Symbol

Paper: PMC10815726
